Paper: PMC2736791
Source: Rummagene, which extracts columns of genes from supplementary tables. Genes are given as human symbols even where the study used another organism, and not in the table's order.

Column: v1.xml-Table_3-Protein
Genes (10): A4GALT, C2, C3, C4A, C5, C6, C7, C9, KNG1, PF4
